Paper: PMC12822331
Gene lists read by software from the paper's tables and supplementary files (Rummagene). Names were converted to human gene symbols, whatever the organism studied; row order is not kept.

Column: 13048_2025_1883_MOESM3_ESM.xls-Table_S2-Table_S2_Summary_of_75_angiogenesis-related_genes
Genes (75): ACE, ACVR2B, ACVRL1, AGT, AGTR2, APOH, APP, ATG5, ATP7A, AXL, BAK1, BAX, BGN, BMPR2, CCND2, CCR2, CEACAM1, CHD7, COL3A1, COL5A2, CRB1, CST3, CXCL6, DBH, DLL4, EPAS1, EXT1, FGF10, FGF8, FGFR1, FLNA, FLT4, FOXC1, FOXC2, FSTL1, HOXA3, HRG, ITGAV, JAG1, JAG2, KCNJ8, LIF, LPL, LRPAP1, LUM, MEF2C, MSX1, NOL3, NOS3, NRP1, OLR1, PDGFA, PF4, PGLYRP1, POSTN, PRG2, PTK2, RBPJ, RSPO3, S100A4, SEMA3C, SERPINA5, SLCO2A1, SPP1, STC1, TGFB1, TGM2, THBD, TIMP1, TMBIM1, TNFRSF21, VAV2, VCAN, VEGFA, VTN

Column: 13048_2025_1883_MOESM3_ESM.xls-Table_S4-Table_S4_Prognostic_analysis_of_175_subtype-related_genes_using_a_univariate_Cox_regression_model
Genes (175): ACTA2, ACTG2, ADAM12, ADAMTS12, ADAMTS2, AEBP1, ANGPTL2, ANTXR1, AQP1, ASPN, BGN, C1QTNF3, C1QTNF6, C1S, C3orf80, C5orf46, CALB2, CALD1, CCDC80, CCL11, CCL21, CD248, CDH11, CILP, CILP2, CLMP, CNN1, CNN2, COL10A1, COL11A1, COL12A1, COL16A1, COL1A1, COL1A2, COL3A1, COL4A1, COL5A1, COL5A2, COL5A3, COL6A1, COL6A2, COL6A3, COL8A1, COL8A2, COLEC11, COLEC12, COMP, COPZ2, CREB3L1, CRISPLD2, CST7, CTHRC1, CTSK, CXCL12, CXCL14, DCN, DPT, DPYSL3, ECM1, EDIL3, EDNRA, EFEMP1, EHD2, EMILIN1, EPYC, F13A1, FABP4, FAP, FBLN2, FBN1, FIBIN, FILIP1L, FN1, FNDC1, FSTL1, FZD1, GAS1, GFPT2, GJA1, GJB2, GLT8D2, GPNMB, GREM1, HTRA3, IGFL2, INHBA, ISLR, ISM1, ITGA11, ITGA5, KCNE4, KIF26B, LGALS1, LOX, LOXL1, LOXL2, LRRC15, LUM, LYZ, MAN1A1, MEDAG, MFAP2, MFAP4, MFAP5, MMP11, MMP13, MMP14, MMP2, MMP9, MOXD1, MSC, MXRA5, MXRA8, NBL1, NKD2, NNMT, NT5E, NUAK1, OLFML1, OLFML2B, OLFML3, OMD, PCOLCE, PDGFRB, PDLIM3, PDPN, PLAU, PLVAP, PMEPA1, PMP22, PODN, PODNL1, POSTN, PRRX1, PTGIS, RAB31, RARRES1, RARRES2, RCN3, RGS16, SCG2, SCGB1D2, SCGB2A1, SDC1, SERPINE1, SERPINF1, SFRP2, SFRP4, SHISA2, SNAI2, SPARC, SPHK1, SRPX, SRPX2, SSC5D, SST, SULF1, TAGLN, TDO2, TGFB1I1, TGFBI, THBS1, THBS2, THY1, TIMP2, TIMP3, TMEM119, TMEM158, TNFAIP6, TSPAN8, TWIST1, VCAM1, VCAN, VSIG4, ZNF469
